Paper: PMC10979764
Source: Rummagene, which extracts columns of genes from supplementary tables. Genes are given as human symbols even where the study used another organism, and not in the table's order.

Column: JEHP-13-61.nxml-Table_4-Factors
Genes (8): F2, ATP5PF, F7, F9, F10, F8, F3, F5
